Paper: PMC12051301
Gene lists read by software from the paper's tables and supplementary files (Rummagene). Names were converted to human gene symbols, whatever the organism studied; row order is not kept.

Column: 12859_2025_6125_MOESM1_ESM.pdf-6-Shared
Genes (5): CD8A RGS18 IL2RB CCL5 CCL4
